Source: Rummagene, which extracts columns of genes from supplementary tables. Genes are given as human symbols even where the study used another organism, and not in the table's order.

Genes (1241): ABCB4, ABCC1, ABL1, ABRA, ACACB, ACE, ACKR1, ACKR2, ACKR3, ACO1, ACOX1, ACP3, ACSL5, ACTL6A, ACVR1, ACVRL1, ADA, ADAM12, ADAM17, ADAM9, ADAMTS12, ADAMTS5, ADCYAP1, ADIPOQ, ADM, ADORA2A, ADORA2B, ADRA1A, ADRA1B, ADRA1D, ADRB2, ADRB3, AGER, AGT, AGTR1, AGTR2, AGXT, AHR, AIP, AKR1B1, AKT1, AKT2, ALB, ALDH1A2, ALDH2, AMH, AMOT, ANGPT1, ANGPT2, ANKRD17, ANXA1, ANXA2, APBB1, APC, APOB, APOE, APP, AQP11, AQP4, AQP7, AR, ARHGAP21, ARHGDIG, ARNT, ARNT2, ARRB1, ARRB2, ASAH1, ASCL1, ATAD2, ATF1, ATF2, ATF3, ATF4, ATG7, ATM, ATN1, ATP1A2, ATP7A, ATP7B, ATR, AVP, AZGP1, BACH1, BAG1, BAX, BCL11B, BCL2, BCL2L1, BCL3, BCL6, BCL6B, BDKRB2, BDNF, BGN, BID, BIRC5, BMI1, BMP1, BMP2, BMP4, BMP6, BMP7, BMPR1B, BMPR2, BNIP3L, BOK, BRCA1, BRD2, BRD7, BRMS1, BSCL2, BSG, BTG2, BTK, BTNL2, BUB1B, C1QA, C3, C5, CACNA1C, CACNA2D1, CALCA, CALR, CAMP, CARM1, CASP3, CAT, CAV1, CBX3, CBX7, CCL1, CCL2, CCL5, CCN1, CCN2, CCN5, CCNA2, CCND1, CCNE1, CCR1, CCR2, CCR5, CD2, CD24, CD28, CD36, CD38, CD40, CD40LG, CD44, CD5, CD70, CD80, CD82, CD9, CDC20, CDC27, CDC42, CDC73, CDH1, CDH11, CDH4, CDK12, CDK2, CDK2AP1, CDK4, CDK5, CDK5R1, CDK9, CDKN1A, CDKN1B, CDKN2A, CEACAM1, CEBPA, CEBPB, CEBPD, CEBPE, CELF1, CFTR, CGA, CHD4, CHD5, CHD7, CHEK2, CHI3L1, CHRM3, CHRM4, CHUK, CIITA, CIP2A, CITED1, CKLF, CKS1B, CKS2, CLCA2, CLCN1, CLDN1, CLDN7, CLEC11A, CLEC4G, CLOCK, CNBP, CNOT7, CNP, CNR1, CNTF, CNTFR, COL18A1, COL1A1, COL4A3, COL9A1, COMMD1, CPEB3, CR1L, CREB1, CREBBP, CREM, CSF1, CSF2, CSF3, CSHL1, CSNK2A1, CTBP1, CTCF, CTF1, CTNNB1, CTSB, CTSS, CUL4B, CUX2, CX3CL1, CXCL12, CXCL8, CXCR3, CXCR4, CYBB, CYP11B2, CYP1A1, CYP1B1, CYP2E1, CYP3A4, CYSLTR2, DAB1, DAB2IP, DACH1, DAG1, DAXX, DCN, DDIT3, DDR1, DERL1, DES, DGKH, DICER1, DIDO1, DIO3, DKK1, DLC1, DLL1, DLL3, DLL4, DLX4, DMBT1, DMD, DMP1, DMRT1, DNAJA3, DNASE2, DNM2, DNMT1, DNMT3B, DOCK8, DOT1L, DPP4, DRD1, DRD2, DROSHA, DSP, DSPP, DTX1, DUSP1, DUSP5, DVL1, DYSF, E2F1, E2F2, E2F3, E2F4, E2F5, E2F6, E2F7, E2F8, EBI3, EDN1, EDNRA, EED, EEF1A1, EEF1A2, EFEMP1, EGF, EGFR, EGR1, EGR2, EGR3, EHF, EIF2AK2, EIF2AK4, EIF4E, EIF4EBP1, EIF4EBP2, ELAVL1, ELF3, ELF4, ELK1, ELK3, ELOVL2, ELOVL5, EMD, EMP2, ENG, ENTPD5, EOMES, EP300, EP400, EPAS1, EPHB1, EPHB4, EPHX2, EPO, ERBB2, ERBB3, ERBB4, ERC1, ERG, ERN1, ERVW-1, ESR1, ESR2, ESRRA, ETS1, ETS2, ETV4, ETV5, EZH2, EZR, F10, F2, F2R, F2RL1, F3, F5, F7, FAAH, FADD, FAIM2, FAM3B, FANCC, FAS, FASLG, FASN, FBLN2, FBN1, FBXO32, FGF1, FGF10, FGF19, FGF2, FGF21, FGF7, FGFR1, FGFR2, FGFR4, FGR, FH, FHL2, FKBP4, FKRP, FLI1, FN1, FOLR1, FOS, FOSB, FOSL1, FOSL2, FOXA1, FOXA2, FOXA3, FOXC1, FOXC2, FOXD1, FOXD3, FOXL2, FOXM1, FOXO1, FOXO3, FOXO4, FOXP3, FREM1, FREM2, FRMD6, FST, FTMT, FZD8, FZD9, G6PC3, GAB1, GABBR2, GABPA, GABPB1, GAPDH, GATA1, GATA2, GATA3, GATA6, GCM1, GDF2, GDF9, GDNF, GFAP, GFI1, GFRA2, GH1, GHR, GHRL, GJA1, GLI1, GLIS2, GMNN, GNA12, GNA13, GNA15, GNAQ, GNB1, GNB2, GNB5, GNLY, GNPAT, GNRH1, GPC1, GPD1, GPER1, GPR132, GPR37L1, GRIP1, GRN, GSK3B, GSTA4, GSTP1, GSX2, GTF2I, GUSB, H2AX, H3C14, HAND2, HAO1, HBB, HBEGF, HBP1, HCAR2, HDAC1, HDAC2, HDAC3, HDAC4, HDAC5, HDAC6, HDAC9, HDGF, HERC5, HES1, HES7, HEXIM1, HGF, HIC1, HIF1A, HIPK2, HLTF, HLX, HMG20B, HMGA1, HMGB1, HMOX1, HNF4A, HNRNPA2B1, HNRNPAB, HNRNPK, HNRNPU, HOXA10, HOXA13, HOXA5, HOXA9, HOXB13, HOXB5, HOXB7, HOXB8, HOXC6, HOXC8, HOXD10, HOXD3, HPSE, HRAS, HRG, HSF1, HSP90AA1, HSP90B1, HSPA9, HSPB2, HSPB3, HSPB6, HSPB8, HTATIP2, HTR2B, HTT, IBSP, ICAM1, ICMT, ID1, ID2, ID4, IDH1, IDH2, IFIH1, IFNA2, IFNAR1, IFNB1, IFNE, IFNG, IFNGR1, IFNGR2, IFNK, IFNL1, IFNLR1, IFRD1, IFT57, IGBP1, IGF1, IGF1R, IGF2, IGF2BP1, IGFBP2, IGFBP3, IGFBP4, IGFBP5, IGFBP7, IKBKB, IKBKG, IKZF1, IL10, IL11, IL13, IL15, IL17A, IL19, IL1A, IL1B, IL1R1, IL1RN, IL2, IL20RA, IL21, IL22, IL24, IL25, IL27, IL3, IL31, IL32, IL36B, IL4, IL5, IL6, IL6R, IL7, IL9R, ILF3, ING1, ING2, INHA, INHBA, INHBB, INS, INSIG1, INSR, IPMK, IRAK4, IRF1, IRF3, IRF5, IRF6, IRF7, IRF8, IRF9, IRS1, ISG15, ISL1, ISL2, ITGA1, ITGA2, ITGA3, ITGA4, ITGA5, ITGA6, ITGAV, ITGB1, ITGB1BP1, ITGB3, ITGB4, ITGB6, JAG1, JAK1, JAK2, JAK3, JUN, JUNB, JUND, KAT5, KCNJ11, KDM1A, KDM3A, KDM5B, KEAP1, KIT, KITLG, KLF1, KLF15, KLF2, KLF3, KLF4, KLF5, KLF6, KLF9, KMT2A, KMT2D, KMT2E, KNG1, KRAS, KRT5, LAMC1, LARP1, LATS2, LBX1, LCN2, LDLR, LEF1, LEP, LEPR, LGALS3, LHX2, LIF, LIN28B, LIPE, LIPG, LMNB1, LMO4, LNPEP, LNX2, LPAR1, LPL, LRP1, LRPAP1, LTBP4, LTBR, LYL1, MAD1L1, MAD2L1, MAFF, MAFK, MAML1, MAML2, MAML3, MAP2K1, MAP2K3, MAP2K4, MAP2K6, MAP2K7, MAP3K1, MAP3K3, MAP3K7, MAP3K8, MAPK1, MAPK11, MAPK13, MAPK14, MAPK3, MAPK8, MAPK9, MAPKAPK2, MARK2, MAT1A, MATK, MBD1, MBD2, MBD3, MC1R, MCAM, MDM2, MECOM, MECP2, MED1, MED6, MEF2A, MEF2C, MEF2D, MELK, MEMO1, MEN1, MEOX2, MET, MGAT3, MGP, MIA, MIB1, MIF, MITF, MKNK2, MMP1, MMP14, MMP2, MMP9, MRTFA, MRTFB, MSGN1, MSI1, MSRA, MST1, MSTN, MTCH2, MTDH, MTF1, MTOR, MTPN, MUC4, MXI1, MYB, MYBL2, MYC, MYCN, MYD88, MYOC, MYOCD, MYOD1, MYOZ2, NAB2, NAGLU, NAMPT, NANOG, NCOA3, NCOR1, NCR2, NCSTN, NDUFA13, NEDD9, NEK6, NELFB, NEURL1, NEUROG1, NEUROG2, NEUROG3, NF1, NFAT5, NFATC1, NFATC2, NFE2L2, NFIB, NFIX, NFKB1, NFKB2, NFKBIA, NFKBIB, NFKBIE, NFYA, NFYB, NGF, NGFR, NKRF, NKX2-1, NKX2-3, NKX2-5, NKX3-1, NKX6-1, NLRP12, NME1, NME3, NOD1, NOG, NOS2, NOTCH1, NOTCH2, NOTCH3, NOTCH4, NOX1, NOX4, NPAS3, NPC1, NPC2, NPFF, NPM1, NPR1, NR1H2, NR1H3, NR2F2, NR3C1, NR3C2, NR4A1, NR4A2, NR4A3, NRAS, NREP, NRG1, NRG2, NRIP1, NRXN1, NSF, NT5E, NTRK1, NTRK2, NUCLEOLIN, NUPR1, NXF1, OBP2B, OGA, OLR1, ORAI1, ORMDL3, OSCAR, OSM, OSMR, OTX2, PAF1, PARK7, PARP1, PARP9, PAX3, PAX6, PAX7, PBRM1, PBX1, PBX2, PCDH11Y, PDE3B, PDGFB, PDGFD, PDLIM2, PDX1, PF4, PFN1, PGF, PGR, PIAS2, PIAS3, PIK3CA, PIK3CG, PIK3R1, PIK3R2, PIM1, PIN1, PITX2, PKD1, PKNOX1, PLA2G2A, PLA2G4A, PLA2G5, PLAA, PLAG1, PLAGL1, PLAGL2, PLAU, PLAUR, PLCD4, PLCL1, PLCL2, PLD1, PLG, PLIN5, PLK2, PLK4, PLSCR1, PMCH, PML, PMP22, PNPLA2, PNPT1, POLR2A, POMC, POR, POU2F1, POU4F1, POU5F1, PPARA, PPARD, PPARG, PPARGC1B, PPBP, PPIG, PPP2CA, PPP3CA, PPRC1, PRDM1, PRDM16, PRDM5, PRDX2, PRDX4, PRKACA, PRKAG3, PRKCA, PRKCB, PRKCD, PRKCE, PRKCI, PRKCZ, PRKD1, PRKD2, PRKDC, PRKG1, PRKRA, PRL, PRNP, PROC, PROK1, PROX1, PSEN1, PSEN2, PSMD10, PTAFR, PTCH1, PTEN, PTGER1, PTGER2, PTGER4, PTGES, PTGES3, PTGFR, PTGS1, PTGS2, PTH, PTH1R, PTHLH, PTK2, PTPN1, PTPN6, PTPRJ, PTX3, PURA, RAB7A, RAC1, RAC2, RACK1, RAD21, RAF1, RALA, RARA, RARB, RARG, RB1, RBCK1, RBL1, RBL2, RBM5, RBMS3, RBPJ, RBX1, RCAN1, RCE1, REL, RELA, REN, REST, RET, RETN, RETNLB, RFX1, RFX2, RFX3, RFX4, RFX5, RFXANK, RGS2, RHO, RHOA, RHOJ, RIGI, RLIM, RND3, RNF17, RNF31, ROCK2, RORA, RPSA, RUNX1, RUNX2, RUNX3, RXRA, S100A4, S100A6, S1PR1, SAMSN1, SASH1, SATB1, SAV1, SBDS, SCD, SCGB1A1, SCX, SDHA, SELP, SELPLG, SEMA7A, SERPINB2, SERPINB7, SERPINF1, SERPINH1, SETDB1, SF1, SFRP1, SFRP4, SFRP5, SFTPA1, SGK1, SHH, SIM1, SIN3B, SIRT6, SIX5, SKIL, SKP2, SLC13A1, SLC25A13, SLC27A1, SLC29A1, SLC2A1, SLC9A1, SLCO1C1, SLPI, SMAD1, SMAD3, SMAD4, SMAD5, SMAD6, SMAD7, SMARCA2, SMARCA4, SMARCB1, SMARCD3, SMARCE1, SMC3, SMO, SMOC2, SMPD1, SMPD3, SMTNL1, SNAI1, SNAI2, SND1, SNRNP70, SOAT1, SOCS1, SOCS3, SOD1, SOD2, SOST, SOX1, SOX10, SOX11, SOX2, SOX3, SOX4, SOX9, SP1, SP3, SPARC, SPDEF, SPHK1, SPI1, SPP1, SPRY1, SPRY2, SPTBN4, SPTLC2, SQSTM1, SRC, SREBF1, SRF, SSRP1, STAMBP, STAT1, STAT2, STAT3, STAT4, STAT5A, STAT5B, STAT6, STK11, STK16, STK3, STK40, STRAP, STUB1, STX2, SUB1, SUPT16H, SYK, SYNJ2BP, SYVN1, TAB1, TAC1, TAF1, TAF4, TAF4B, TAF9, TAL1, TAS1R3, TBC1D10A, TBX2, TBX5, TBXT, TCF3, TCF4, TCF7L2, TDO2, TEAD4, TERT, TET1, TET2, TF, TFAP2A, TFAP2B, TFAP2C, TFAP4, TFDP1, TFEB, TFEC, TFRC, TGFA, TGFB1, TGFB2, TGFB3, TGFBR1, TGFBR2, TGM2, THBS1, THBS2, THBS4, THPO, THRB, THY1, TIA1, TICAM1, TIMP1, TLR2, TLR3, TLR4, TLR7, TLR9, TLX1, TLX3, TMBIM1, TMPRSS4, TMSB4X, TNC, TNF, TNFAIP2, TNFRSF1A, TNFRSF1B, TNFRSF8, TNFSF10, TNFSF11, TNFSF13B, TNK1, TNNT2, TOB1, TOP2A, TOP2B, TOPBP1, TP53, TP53BP2, TP53INP1, TP63, TP73, TRADD, TRAF2, TREM1, TRIB3, TRIM24, TRIM33, TRIM54, TRPC6, TRPV4, TSC1, TSC2, TSC22D3, TSLP, TWIST1, TXN, TXNIP, TYMS, TYROBP, UBE2I, UGCG, UPF2, USF1, USF2, USP18, UXT, VAMP7, VAX2, VCAN, VEGFA, VGLL3, VHL, VIP, VIPAS39, VIPR1, VTN, WDR5, WNT1, WNT3A, WNT5A, WT1, WWC1, WWOX, WWTR1, XAF1, XDH, XIAP, XPO1, YAP1, YBX1, YBX3, YES1, YWHAQ, YY1, ZBTB16, ZBTB17, ZC3H14, ZMIZ1, ZMPSTE24, ZNF202, ZNF217, ZNF300, ZNF385B, ZNF652
Column: srep16238-s4.xls-Upstream_Regulators-Upstream_Regulator
Caption: Supplementary Table 3

Genes (13): ABCB1, ACVRL1, ADM, AKT1, ANGPT1, ARNT, CSNK2A1, EGLN1, FN1, LRP1, NOS3, PKM, VEGFD
Column: srep16238-s3.xls-Mappe1-Analyzed_genes
Caption: Supplementary Table 2

Genes (13): ABCG2, AGGF1, AK3, AKT2, CA12, EIF1, ELK1, FLT1, GAPDH, GPI, NOS2, NOS3, TGFB3
Column: srep16238-s3.xls-Mappe1-Unnamed_5
Caption: Supplementary Table 2

Genes (14): ADM, AKT3, ALDOA, AMOT, EIF1AX, FLT4, FOS, HK2, HMOX1, KDR, PFKFB3, PLAUR, SERPINE1, VEGFA
Column: srep16238-s3.xls-Mappe1-Unnamed_6
Caption: Supplementary Table 2

Genes (15): ADRA1B, ALDOC, ANG, ANGPT2, BAD, CDKN1A, EIF2B1, FLT1, GAPDH, GRB2, HK1, IGFBP3, ITGA5, KDR, P4HA2
Column: srep16238-s3.xls-Mappe1-Unnamed_7
Caption: Supplementary Table 2

Genes (16): AK3, ANGPT2, ANGPTL3, APEX1, CA9, CASP9, CDKN1A, EIF2B2, ENO1, GAPDH, HRAS, KDR, NRP1, P4HA1, TEK, TIMP1
Column: srep16238-s3.xls-Mappe1-Unnamed_8
Caption: Supplementary Table 2

Genes (17): ALDOA, ANGPT2, ANGPTL4, BHLHE40, CDC42, CDH5, EIF2B3, ENO1, JAK1, NOS2, NR4A1, NRP2, P4HA1, TEK, TFF3, TPI1, VEGFA
Column: srep16238-s3.xls-Mappe1-Unnamed_9
Caption: Supplementary Table 2

Genes (16): ATP5IF1, BHLHE40, BIK, BNIP3, CTSD, EIF2B4, EPO, HILPDA, JUN, PFKL, PGF, PLAUR, TEK, TIMP1, TPI1, VEGFA
Column: srep16238-s3.xls-Mappe1-Unnamed_10
Caption: Supplementary Table 2

Genes (15): ALDOA, BNIP3, BTG1, CCNG2, CHP2, EIF2B5, FLT1, GJC1, IGFBP3, MAP2K1, MMP2, P4HA1, PFKL, SERPINE1, VEGFA
Column: srep16238-s3.xls-Mappe1-Unnamed_11
Caption: Supplementary Table 2

Genes (16): ALDOA, ALDOC, BNIP3, BNIP3L, C1GALT1, CD99, CP, EIF2S1, HRAS, HSP90B1, MAP2K4, P4HA1, PLAUR, SHC1, TIMP1, VEGFB
Column: srep16238-s3.xls-Mappe1-Unnamed_12
Caption: Supplementary Table 2

Genes (16): ALDOC, BNIP3L, CA12, CANX, CXCR4, EDN2, EIF2S2, HSPB1, IGFBP3, MAP3K1, P4HA1, PDGFA, PGK1, PORCN, VEGFC, VIM
Column: srep16238-s3.xls-Mappe1-Unnamed_13
Caption: Supplementary Table 2

Genes (13): CA9, CAD, CCL2, CCM2, EIF2S3, HK2, JMJD7-PLA2G4B, LDHA, MAPK3, PLAUR, PTPRJ, TFR2, TGFA
Column: srep16238-s3.xls-Mappe1-Unnamed_14
Caption: Supplementary Table 2

Genes (14): CA12, CCL2, CCNG2, CDH13, CP, EFNB2, ELAVL1, HK1, KDR, LDHA, MAPK8, PDGFA, PGK1, TGFA
Column: srep16238-s3.xls-Mappe1-Unnamed_15
Caption: Supplementary Table 2

Genes (13): BHLHE40, CCL2, CCNG2, CD99, CHRNA7, EDN1, ENO1, FGF1, FLT1, KRAS, PDGFA, PFKFB3, SLC2A1
Column: srep16238-s3.xls-Mappe1-Unnamed_16
Caption: Supplementary Table 2

Genes (14): AK3, ALDOA, ANGPT1, CD99, CDKN1A, COL4A2, EGLN3, FGF2, FLT4, LDHA, MAP2K1, PDGFRA, PGK1, TFRC
Column: srep16238-s3.xls-Mappe1-Unnamed_17
Caption: Supplementary Table 2

Genes (13): ALDOC, BNIP3L, CDKN1A, CITED2, COL4A3, CP, EDN1, HIF1A, IGF2, ITGB2, MAP2K2, PIK3CA, TGFA
Column: srep16238-s3.xls-Mappe1-Unnamed_18
Caption: Supplementary Table 2

Genes (12): ADM, CDKN1B, COL5A1, CUL7, EGLN1, ERO1A, FECH, HRAS, LDHA, MAPK1, PFKL, PIK3CG
Column: srep16238-s3.xls-Mappe1-Unnamed_19
Caption: Supplementary Table 2

Genes (13): ABCG2, COL5A1, CP, EGF, FGF1, IGFBP2, KDR, MAPK11, MET, NDRG1, PGK1, PIK3R1, TGFB3
Column: srep16238-s3.xls-Mappe1-Unnamed_20
Caption: Supplementary Table 2

Genes (12): CCN2, CP, EGFL7, FAM162A, FGF2, IGF2, IGFBP3, ITGB2, MAPK12, NOS3, PLCG1, SLC2A1
Column: srep16238-s3.xls-Mappe1-Unnamed_21
Caption: Supplementary Table 2

Genes (12): BNIP3L, CTSD, DDIT3, EMCN, IGFBP1, KRT18, LOX, MAPK13, MET, PIK3CA, PMAIP1, PRKCA
Column: srep16238-s3.xls-Mappe1-Unnamed_22
Caption: Supplementary Table 2

Genes (12): CCNG2, CXCL12, EDN1, EPGN, HK2, MAPK14, MMP2, PIK3CG, PLAUR, PRKCB, TGFB3, VEGFA
Column: srep16238-s3.xls-Mappe1-Unnamed_23
Caption: Supplementary Table 2

Genes (12): ABCB1, CXCR4, EDN2, ERAP1, HK1, MAPK3, PDGFA, PFKFB3, PIK3R1, PKM, PMAIP1, RAF1
Column: srep16238-s3.xls-Mappe1-Unnamed_24
Caption: Supplementary Table 2

Genes (12): CA12, CYP2S1, ENO1, FOXC2, GADD45B, GPX3, ITGB2, MAPKAPK2, PFKFB4, PLCG1, RASA1, TGM2
Column: srep16238-s3.xls-Mappe1-Unnamed_25
Caption: Supplementary Table 2

Genes (12): BNIP3, DDIT4, ENPEP, FN1, FOXO4, IGFBP2, KRT19, MAPKAPK3, NDRG1, PRKCA, SERPINE1, SHC1
Column: srep16238-s3.xls-Mappe1-Unnamed_26
Caption: Supplementary Table 2

Genes (12): BHLHE40, EPAS1, GLMN, IGFBP3, KCNA4, NFAT5, PLAUR, PPP5C, PRKCB, SOS1, STC2, TF
Column: srep16238-s3.xls-Mappe1-Unnamed_27
Caption: Supplementary Table 2

Genes (12): CCNG2, CXCL12, EDN1, EPO, HTATIP2, IGFBP1, LDHA, NFATC1, PTK2, SRF, TERT, TGFB3
Column: srep16238-s3.xls-Mappe1-Unnamed_28
Caption: Supplementary Table 2

Genes (10): CDKN1A, EGLN1, F3, IL17F, KRT19, NFATC2, NPM1, PXN, STAT1, VEGFA
Column: srep16238-s3.xls-Mappe1-Unnamed_29
Caption: Supplementary Table 2

Genes (11): ALDOA, BNIP3L, EGLN3, FGF3, IL18, NFATC3, P4HA2, PFKFB3, SHC1, STAT2, TF
Column: srep16238-s3.xls-Mappe1-Unnamed_30
Caption: Supplementary Table 2

Genes (12): ADM, CXCL8, CXCR4, ENG, FLT1, FURIN, NFATC4, NOS3, PGK1, SERPINE1, STAT3, VEGFA
Column: srep16238-s3.xls-Mappe1-Unnamed_31
Caption: Supplementary Table 2

Genes (11): CDKN1A, ENO1, FOS, IGF2, MXI1, MYH9, NOS3, P4HA1, PFKL, STAT4, VHL
Column: srep16238-s3.xls-Mappe1-Unnamed_32
Caption: Supplementary Table 2

Genes (10): CDKN1A, ENO1, EPO, FTL, HK2, NOS2, NRAS, NUCLEOLIN, STAT5A, TFRC
Column: srep16238-s3.xls-Mappe1-Unnamed_33
Caption: Supplementary Table 2

Genes (10): BHLHE40, BNIP3, ETS1, GAPDH, HMOX1, ID2, NF1, PIK3CA, STAT5B, TFRC
Column: srep16238-s3.xls-Mappe1-Unnamed_34
Caption: Supplementary Table 2

Genes (8): BHLHE40, CA9, FECH, HDAC9, NOTCH4, PIK3CB, STAT6, VEGFA
Column: srep16238-s3.xls-Mappe1-Unnamed_35
Caption: Supplementary Table 2

Genes (8): CD99, FECH, FN1, HGF, LEP, NPPB, PDGFA, PIK3CD
Column: srep16238-s3.xls-Mappe1-Unnamed_36
Caption: Supplementary Table 2

Genes (7): AK3, FURIN, HIF1A, IGFBP3, LEP, NPR1, PIK3CG
Column: srep16238-s3.xls-Mappe1-Unnamed_37
Caption: Supplementary Table 2

Genes (7): EPO, ETS1, GAPDH, HK1, HMOX1, PDPN, PIK3R1
Column: srep16238-s3.xls-Mappe1-Unnamed_38
Caption: Supplementary Table 2

Genes (7): CXCR4, GPI, HK2, MCL1, PF4, PIK3R2, SLC2A1
Column: srep16238-s3.xls-Mappe1-Unnamed_39
Caption: Supplementary Table 2

Genes (7): CXCL12, GPX3, HMOX1, NPM1, PIK3R3, PLG, VIM
Column: srep16238-s3.xls-Mappe1-Unnamed_40
Caption: Supplementary Table 2

Genes (7): COL5A1, CP, HK1, IGF2, PIK3R5, PML, SERPINE1
Column: srep16238-s3.xls-Mappe1-Unnamed_41
Caption: Supplementary Table 2

Genes (7): HK2, HMOX1, IGFBP1, KRT18, PLA2G10, PROK2, TGM2
Column: srep16238-s3.xls-Mappe1-Unnamed_42
Caption: Supplementary Table 2

Genes (7): CP, EGLN3, FECH, HMOX1, IGFBP2, PLA2G12A, RASA1
Column: srep16238-s3.xls-Mappe1-Unnamed_43
Caption: Supplementary Table 2

Genes (6): HSP90B1, IGFBP3, P4HA2, PLA2G12B, RHOB, TFRC
Column: srep16238-s3.xls-Mappe1-Unnamed_44
Caption: Supplementary Table 2

Genes (6): CCN2, ERO1A, ID2, IL6, PLA2G1B, RNH1
Column: srep16238-s3.xls-Mappe1-Unnamed_45
Caption: Supplementary Table 2

Genes (6): CXCL8, IGF2, MXI1, PLA2G2A, ROBO4, TFF3
Column: srep16238-s3.xls-Mappe1-Unnamed_46
Caption: Supplementary Table 2

Genes (6): EPO, GADD45B, IGFBP1, JUN, PLA2G2C, RUNX1
Column: srep16238-s3.xls-Mappe1-Unnamed_47
Caption: Supplementary Table 2

Genes (6): COL5A1, EGLN1, IGFBP2, L1CAM, PLA2G2D, SCG2
Column: srep16238-s3.xls-Mappe1-Unnamed_48
Caption: Supplementary Table 2

Genes (6): IGFBP1, IGFBP3, KDM3A, LDHA, PLA2G2E, SERPINF1
Column: srep16238-s3.xls-Mappe1-Unnamed_49
Caption: Supplementary Table 2

Genes (6): CXCR4, EDN1, ITGB2, LRP8, PLA2G2F, SHH
Column: srep16238-s3.xls-Mappe1-Unnamed_50
Caption: Supplementary Table 2

Genes (6): ADM, KRT14, MIF, NDRG1, PLA2G3, SPHK1
Column: srep16238-s3.xls-Mappe1-Unnamed_51
Caption: Supplementary Table 2

Genes (6): KRT18, LOX, MMP13, MMP2, PLA2G4A, SPINK5
Column: srep16238-s3.xls-Mappe1-Unnamed_52
Caption: Supplementary Table 2

Genes (6): KRT19, LOX, NFKB1, PLA2G4B, STAB1, STC2
Column: srep16238-s3.xls-Mappe1-Unnamed_53
Caption: Supplementary Table 2

Genes (5): DDIT4, LDHA, P4HA1, PLA2G4E, TGFB2
Column: srep16238-s3.xls-Mappe1-Unnamed_54
Caption: Supplementary Table 2

Genes (6): LEP, PDGFB, PLA2G5, SERPINE1, TGFA, THY1
Column: srep16238-s3.xls-Mappe1-Unnamed_55
Caption: Supplementary Table 2

Genes (6): GPI, LOX, PDGFA, PFKL, PLA2G6, TNFSF12
Column: srep16238-s3.xls-Mappe1-Unnamed_56
Caption: Supplementary Table 2

Genes (6): LRP1, NAMPT, PFKP, PLCG1, TNNI3, TPI1
Column: srep16238-s3.xls-Mappe1-Unnamed_57
Caption: Supplementary Table 2

Genes (6): ALDOC, MCL1, PGF, PLCG2, VEGFA, VIM
Column: srep16238-s3.xls-Mappe1-Unnamed_58
Caption: Supplementary Table 2

Genes (5): GADD45B, LRP1, MET, PGK1, PPP3CA
Column: srep16238-s3.xls-Mappe1-Unnamed_59
Caption: Supplementary Table 2

Genes (5): MMP14, NT5E, PKM, PPP3CB, TGFB3
Column: srep16238-s3.xls-Mappe1-Unnamed_60
Caption: Supplementary Table 2

Genes (5): CITED2, MMP2, PLAUR, PPP3CC, TGM2
Column: srep16238-s3.xls-Mappe1-Unnamed_61
Caption: Supplementary Table 2

Genes (5): CTSD, MXI1, PPP3R1, PPP5C, PRPS1
Column: srep16238-s3.xls-Mappe1-Unnamed_62
Caption: Supplementary Table 2

Genes (5): CITED2, ID2, NOS2, PPP3R2, PTGS2
Column: srep16238-s3.xls-Mappe1-Unnamed_63
Caption: Supplementary Table 2

Genes (5): GPI, KRT19, NOS3, PRKCA, RP1
Column: srep16238-s3.xls-Mappe1-Unnamed_64
Caption: Supplementary Table 2

Genes (5): KRT18, MMP14, NPM1, PRKCB, SAT1
Column: srep16238-s3.xls-Mappe1-Unnamed_65
Caption: Supplementary Table 2

Genes (5): LRP1, NR4A1, PFKFB3, PRKCG, SLC2A1
Column: srep16238-s3.xls-Mappe1-Unnamed_66
Caption: Supplementary Table 2

Genes (5): ADRA1B, MET, NT5E, PTGS2, SLC2A3
Column: srep16238-s3.xls-Mappe1-Unnamed_67
Caption: Supplementary Table 2

Genes (5): ETS1, PDGFA, PDK1, PTK2, SPP1
Column: srep16238-s3.xls-Mappe1-Unnamed_68
Caption: Supplementary Table 2

Genes (5): HK1, NOS3, PDK1, PXN, STC1
Column: srep16238-s3.xls-Mappe1-Unnamed_69
Caption: Supplementary Table 2

Genes (5): CXCL12, PFKFB3, PFKL, RAC1, TAGLN
Column: srep16238-s3.xls-Mappe1-Unnamed_70
Caption: Supplementary Table 2

Genes (5): ENG, KRT14, PFKL, RAC2, TEK
Column: srep16238-s3.xls-Mappe1-Unnamed_71
Caption: Supplementary Table 2

Genes (5): IGF2, LEP, PGK1, RAC3, TF
Column: srep16238-s3.xls-Mappe1-Unnamed_72
Caption: Supplementary Table 2

Genes (5): NOS2, P4HTM, PKM, RAF1, TFF3
Column: srep16238-s3.xls-Mappe1-Unnamed_73
Caption: Supplementary Table 2

Genes (5): FAM162A, HK2, PKM, SH2D2A, TFRC
Column: srep16238-s3.xls-Mappe1-Unnamed_74
Caption: Supplementary Table 2

Genes (5): CCN2, MET, PLAUR, SHC2, TGFA
Column: srep16238-s3.xls-Mappe1-Unnamed_75
Caption: Supplementary Table 2

Genes (5): ABCB1, PGK1, PMAIP1, SPHK1, TGFB1
Column: srep16238-s3.xls-Mappe1-Unnamed_76
Caption: Supplementary Table 2

Genes (5): HSP90B1, PPP5C, SPHK2, TERT, TGFB3
Column: srep16238-s3.xls-Mappe1-Unnamed_77
Caption: Supplementary Table 2

Paper: PMC4633672
